Gene lists read by software from the paper's tables and supplementary files (Rummagene). Names were converted to human gene symbols, whatever the organism studied; row order is not kept.

Genes (9): PPP3CC, CAMK2B, NOS2, CAMK2G, PPP3CB, NOS1, CAMK2A, NOS3, PPP3CA
Column: 97320630014068.nxml--STITCH
Caption: A short description of the common binding targets of F- and Al with their normal physiological functionsMYLKNOS1NOS2NOS3PPP3CAPPP3CBPPP3CCCAMK2ACAMK2BCAMK2GFGF12SPTAN1SCN10ASCN11ASCN5AATP1B2ATP1B3ALBAPP

Genes (10): SCN5A, CAMK2B, PPP3CA, NOS3, CAMK2G, MYLK, SPTAN1, SCN11A, SCN10A, CAMK2A
Column: 97320630014068.nxml--CALM1

Genes (10): ATP1B2, FXYD6, FXYD7, FXYD3, FXYD2, ATP1B1, FXYD1, FGF12, ATP1B3, ATP1B4
Column: 97320630014068.nxml--CALM2

Genes (10): SHPK, AQP10, AQP11, GPD2, GK5, TOP2B, GK, AQP12A, GK2, COLQ
Column: 97320630014068.nxml--BCHE

Genes (5): RPS10, AP1S2, MYCBP2, MGAM, TOP2A
Column: 97320630014068.nxml--AQP6

Genes (10): SPP1, SOX30, ATF4, BMP2, FURIN, RB1, RUNX2, PTH, IBSP, TBP
Column: 97320630014068.nxml--NUDT3

Genes (10): TPI1, ENO3, BPGM, ENO1, ALDOC, PGK1, GGCX, ALDOB, PGK2, ENO2
Column: 97320630014068.nxml--BGLAP

Genes (9): MDM2, CDKN2A, CDK2, BCL2, CDKN1A, MDM4, TP53BP2, ALDOA, BAX
Column: 97320630014068.nxml--GAPDH

Genes (10): PGK2, TPI1, PGAM4, PGAM2, PGAM1, PGK1, ATM, GAPDH, PKLR, PKM
Column: 97320630014068.nxml--TP53

Genes (10): PRDM10, MGAM, ATP1B2, GPI, ATP1A3, ATP6V1A, ATP7B, ATP1B3, DNAH8, WDTC1
Column: 97320630014068.nxml--ENO2

Genes (10): SCT, PTHLH, NPSR1, FXYD4, GCG, SCTR, PTH1R, PTH2R, AVP, CALCA
Column: 97320630014068.nxml--ATP1A1

Genes (10): TFRC, ALB, CFTR, EGFR, M6PR, RAB5A, EGF, PTH2, APOB, HFE
Column: 97320630014068.nxml--PTH

Genes (10): HAO1, SOD2, HAO2, AKT1, SOD1, ALDH2, PRDX1, GSR, TFR2, SOD3
Column: 97320630014068.nxml--TF

Genes (10): SOD3, GSTT1, ALDH3A2, GSTM1, HPGDS, GSR, SOD1, GSS, GSTP1, SOD2
Column: 97320630014068.nxml--CAT

Genes (10): IL1B, AIM2, NLRC4, CARD8, PYCARD, NLRP1, GSTT2B, CASP1, BABAM2, CASP5
Column: 97320630014068.nxml--GPX1

Genes (9): PPP1R1B, CCNB2, TXNIP, NDEL1, DPYSL2, CCNB1, CDK5R1, CDK5R2, MAPT
Column: 97320630014068.nxml--NLRP3

Genes (10): PARK7, KLK6, SIAH2, FYN, SNCAIP, APP, UBB, PRKN, SLC6A3, CABLES1
Column: 97320630014068.nxml--CDK5

Genes (19): APP, SCN11A, ATP1B2, NOS3, CAMK2B, NOS1, ALB, SPTAN1, MYLK, SCN10A, PPP3CC, FGF12, NOS2, ATP1B3, PPP3CA, CAMK2A, CAMK2G, SCN5A, PPP3CB
Column: 97320630014068.nxml--Protein; 97320630014068.nxml--Name

Paper: PMC5879948
